Paper: PMC6205917
Source: Rummagene, which extracts columns of genes from supplementary tables. Genes are given as human symbols even where the study used another organism, and not in the table's order.

Column: v1.xml-Table_1-Gene_symbol
Genes (7): AQP3 DCN DCT GAPDH MYH11 PTTG1 TTI2
